Paper: PMC11976975
Source: Rummagene, which extracts columns of genes from supplementary tables. Genes are given as human symbols even where the study used another organism, and not in the table's order.

Column: 41598_2025_Article_90735.nxml-Table_1-Proteins_symbols
Genes (109): ACACA, ACTBL2, AGO1, AHSP, APOB, ARF6, AUP1, AVP, BFAR, BIN1, CA1, CA2, CAMLG, CASQ1, CDC42, CELA1, CFI, CGGBP1, COG6, COX19, CPLX1, CRADD, CRYZ, CSNK1D, CTSL, CTTNBP2NL, CWC15, DDX3X, DHRS7B, DIABLO, DMPK, DMTN, ECHDC1, EEF1A1, EPB42, F5, FADS6, FDPS, FERMT3, FGFR1OP2, FMR1, FN3KRP, GAPDH, GTPBP1, H1-4, HBB, HDHD3, HSPB1, ILKAP, ITGB3, KCMF1, KIF3B, KRT10, KRT71, MAOA, MOB1B, MT-ND1, MXRA7, MYL11, NASP, NDUFB1, NDUFC1, NEIL3, NT5C1A, OMA1, ORM1, PDS5B, PELP1, PGD, PHKG1, PLCD3, POPDC2, PPP1CA, PPP2CA, PPP3CC, PPT1, PRKAB2, PRKCA, PROZ, PRPH, PRRC1, PTER, RABEP1, RETSAT, REXO1, RPS15, SAT2, SF3B6, SIL1, SLC20A2, SLC43A1, SLC4A1, SNCA, SNCG, TBC1D22B, TESC, TGFBI, THBS1, TMED2, TMEM14C, TMEM175, TRDN, TTF2, UCHL1, UCHL5, VPS25, WASF2, ZC3H18, ZFP37

Column: 41598_2025_Article_90735.nxml-Table_2-Proteins_symbols
Genes (153): ABHD11, ACTN1, ADD2, AFM, AHSG, AMBP, ANKMY2, ANXA1, APOA1, APOA2, APOA4, APOB, APOC1, APOC2, APOC3, APOE, APOH, APPL1, ARHGDIB, ATP10B, AZGP1, BPGM, C1QA, C1QB, C3, C4A, C4BPA, C5, C7, C8A, C9, CA2, CELA1, CFB, CFH, CFHR1, CFHR2, CFI, CHMP6, CIAPIN1, CKB, CLU, COQ8B, CORO1A, COTL1, CP, CPAMD8, CPB2, CPLX1, DDC, DMPK, DPAGT1, EIF2B5, EPB42, F10, F12, F13A1, F2, F5, F9, FERMT3, FETUB, FGA, FGB, FGG, FLNA, FN1, GBP1, GC, GET3, GP1BA, GP1BB, GPX3, GSN, GSTM2, GSTZ1, HBB, HDHD3, HEATR6, HEXB, HP, HPX, HRAS, HRG, IFITM3, IGFALS, ITGA2B, ITGB3, ITIH1, ITIH2, ITIH3, ITIH4, KNG1, KYAT3, LDHB, MARS2, MAVS, MOSPD1, MT-ND5, MXRA7, MYH9, NDUFB2, NIT2, OGN, OPA3, OSGEPL1, PBRM1, PDS5A, PF4, PHLDB2, PLG, PMM2, PON1, PRKCA, PRODH, PROS1, PROZ, PRXL2B, RAC2, RARRES2, RCSD1, REXO1, S100A1, S100A8, S100A9, SAA4, SAT2, SERHL2, SERPINA1, SERPINA10, SERPINA3, SERPINA4, SERPINA6, SERPINC1, SERPIND1, SERPING1, SLC4A1, SMPX, SMTN, SRA1, STOM, TF, TGFBI, THBS1, TPM4, TRAPPC3, TTR, TUBB1, U2AF1, UBA5, VTN, VWF, ZBED5

Column: 41598_2025_Article_90735.nxml-Table_3-Proteins_symbols
Genes (409): AAK1, AAMDC, AARSD1, ABCF3, ABHD11, ABRA, ACACA, ACTN1, ACYP2, ADD2, ADI1, AFM, AGO1, AGT, AHNAK, AHSG, AKR1B1, AKT1S1, ALB, AMBP, ANK1, ANKMY2, ANKRD1, ANXA1, APIP, APOA1, APOA2, APOA4, APOB, APOBEC2, APOC1, APOC2, APOC3, APOE, APOH, APRT, ARHGDIB, ARHGEF10L, ART4, ASB2, ATP10B, ATP2A1, ATP5MF, ATP6V1E1, AZGP1, B2M, BLVRA, BPGM, BPNT2, BROX, BTF3, C1QA, C1QB, C3, C4A, C4BPA, C4BPB, C5, C7, C8A, C8B, C9, CA1, CA2, CA3, CAMP, CAND2, CAST, CAT, CELA1, CFB, CFH, CFHR1, CFHR2, CFI, CHCHD1, CHMP6, CIAO2B, CIAPIN1, CKB, CLU, CMA1, CNN2, CNOT12, COASY, COL14A1, COL15A1, COL3A1, COL5A2, COL6A1, COL6A2, COL6A3, COL6A6, COMMD6, COPZ2, COQ4, COQ8B, CORO1A, COTL1, COX17, CP, CPAMD8, CPB2, CPNE1, CRIP1, CRP, CRYZ, CSNK1D, CSPG4, CUL5, CUTA, CXADR, CYGB, CZIB, DAB2, DDX21, DDX3X, DENR, DHRS7B, DIABLO, DMAC2, DMPK, DMTN, DNPEP, DUSP3, DYNC1I2, ECM1, EDF1, EEF1D, EIF1B, EIF2B5, EIF4A2, EIF4B, ELOB, ENO3, EPB41, EPB42, EPS15, ERG28, EXOC3, F10, F12, F13A1, F2, F5, F9, FERMT3, FETUB, FGA, FGB, FGFR1OP2, FGG, FKBP2, FLAD1, FN1, FN3KRP, FUS, GANC, GAPDH, GBE1, GC, GCLC, GET3, GGCT, GLB1, GLS, GMFG, GNG5, GNPDA1, GP1BA, GP1BB, GPLD1, GPSM1, GPX1, GPX3, GSN, GSTM5, GSTT2, GYG1, GYPC, H1-4, HAX1, HBB, HDHD3, HEATR6, HMGN2, HMOX1, HP, HPX, HRAS, HRG, HSPA1A, HSPB2, HSPB3, IDH1, IGFALS, IL1RAP, IRF2BPL, ISCU, ITGA2B, ITGB1, ITGB3, ITIH1, ITIH2, ITIH3, ITIH4, JPT1, KIF2A, KLC4, KLHL32, KNG1, KPNA1, KPNA2, LAMA4, LAMTOR1, LBP, LCP1, LDHA, LDHB, LGALS1, LSM12, LSP1, MACROD1, MAOA, MAP1A, MAP4, MAPRE2, MASP2, MAVS, MB, MCAM, MCTS1, METAP1D, MOCS2, MOSPD1, MPO, MPP7, MRPL23, MRPL41, MT-ATP8, MT-ND1, MT-ND5, MXRA7, MYH9, MYL7, MYOT, NAA10, NDUFAF1, NDUFB1, NDUFV3, NECAP1, NEDD4, NEIL3, NES, NIT1, NMT1, NOS3, NPEPPS, NRDC, NSFL1C, NT5C1A, NT5C2, NUDT5, NUDT8, NUMB, NUP210, OGFR, OGN, OPA1, OPA3, ORM1, OSBPL8, OTUD6B, OXSM, PALM, PANK4, PARK7, PCP4L1, PDE6D, PDK4, PEBP1, PET100, PF4, PGAM2, PHYKPL, PLCD3, PLG, PM20D2, PMM2, PNPO, PODXL, PON1, POSTN, PPIF, PPM1F, PPP1CA, PPP1R14C, PPP2CA, PRKCA, PROC, PRODH, PROS1, PROZ, PRPH, PRXL2B, PSME2, PTP4A2, PTPMT1, PTX3, PYROXD2, RAB11FIP5, RAB23, RAB24, RABEP1, RABGGTA, RAC2, RAP1GAP2, RARRES2, RBM6, RCSD1, RELA, REXO1, RHD, RIC8A, RNF114, RPRD1B, S100A8, S100A9, SAA4, SAT2, SEC31A, SERHL2, SERPINA1, SERPINA10, SERPINA3, SERPINA4, SERPINA6, SERPINC1, SERPIND1, SERPINF2, SERPING1, SF3B6, SIK3, SLC20A2, SLC2A6, SLC43A1, SLC4A1, SLIRP, SLK, SMAD9, SMPX, SNCA, SNX12, SPARCL1, SPTA1, SPTB, SRA1, STAT3, STOM, STX18, SUMO3, SUMO4, TCAP, TF, TGFBI, THBD, THBS1, THNSL1, TLN1, TMED2, TMEM242, TNNC1, TPM3, TPPP, TRDN, TRIM54, TRIOBP, TRIP10, TRNT1, TSC22D3, TSLIG1, TTC1, TTR, TUBA8, TUBB1, TUBB4B, TXNRD1, UBA5, UBA6, UBE2F, UBE2K, UBFD1, UBXN1, UGP2, UROC1, USP47, USP8, VAMP5, VLDLR, VTN, VWF, WARS2, WASF2, WBP2, XIRP1, ZBED5, ZFP36L1, ZFP37, ZNRD2

Column: 41598_2025_Article_90735.nxml-Table_4-Proteins_symbols
Genes (92): ACTBL2, ADAM10, AFM, AGT, AMBP, ANKRD1, APOE, ARF6, AZGP1, BET1, C3, C4BPA, C6orf47, C9, CA1, CAMP, CD300LG, CERT1, CFB, CFHR1, CLCC1, CLU, COL14A1, COL3A1, COL6A1, COL6A2, COQ2, COX19, CPB2, CPLX1, CPN1, CRIP2, CRP, CSNK1D, DDX21, ENAH, EVL, F2, FAIM, FBN1, FGA, GC, GFPT2, GPLD1, GTPBP6, HMOX1, HNRNPUL1, HPX, HSPA1A, ICAM1, IGFALS, KNG1, LRRFIP1, MOB1B, MPO, MXRA7, NECAP1, NFYC, NQO2, NUMB, ORM1, PDK4, PDLIM1, PDS5A, PFKFB2, PLCD3, PLG, PPP1R12B, PTX3, RBM20, RCSD1, REXO1, S100A8, S100A9, SAMHD1, SAT2, SCHIP1, SERPINA1, SERPINA3, SERPINA4, SERPING1, SLC2A6, SNCG, SPARC, TCAP, TESC, TGFBI, THBS1, TMED2, UBR1, VTN, ZFP36L1
